Paper: PMC9585955
Source: Rummagene, which extracts columns of genes from supplementary tables. Genes are given as human symbols even where the study used another organism, and not in the table's order.

Column: szac052_suppl_supplementary_table_s2.docx-0-Marker_proteins
Caption: through balloon plots. Finally, we visualized the MSC-specific marker proteins using the same approach (**Supplementary Table S2**)  Click here for additional data file
Genes (14): ALCAM, ANPEP, CD44, CD9, ENG, ITGB1, MCAM, MME, NES, NT5E, SDC2, TFRC, THY1, VIM

Column: szac052_suppl_supplementary_table_s2.docx-0-CD_No
Caption: through balloon plots. Finally, we visualized the MSC-specific marker proteins using the same approach (**Supplementary Table S2**)  Click here for additional data file
Genes (11): ALCAM, ANPEP, CD44, CD9, ITGB1, MCAM, MME, NT5E, SDC2, TFRC, THY1
